Paper: PMC7352832
Source: Rummagene, which extracts columns of genes from supplementary tables. Genes are given as human symbols even where the study used another organism, and not in the table's order.

Column: ijms-21-04438.nxml--Parameter
Caption: high CD8 expression level was associated with shorter disease-free survival (DFS) (p = 0.003; **Table 5**)  Univariate analysis of the impact of infiltrating immune cell subtype-related protein expression in breast cancers on disease-free survival and overall survival using the log-rank testSTAT4LowHighSTAT6FOXP3CD8CD68CD163
Genes (6): STAT6, CD8A, FOXP3, CD68, CD163, STAT4
